Paper: PMC7736291
Gene lists read by software from the paper's tables and supplementary files (Rummagene). Names were converted to human gene symbols, whatever the organism studied; row order is not kept.

Column: 41598_2020_Article_78818.nxml--Gene
Caption: the strongest relationship with TMPRSS2 (r = 0.72) (Supplementary Table S2). Next, we identified **3**  Drug-gene interactions of TMPRSS2-correlated genesCDKL2ITGB6SCN1ALRRK2LAMA3HMGCRSLCO4C1CLDN18MGST1CD55DAPK2SLC1A1PDE4DCA2ADRB2FGFR2METDAPK1FMO5SLC22A3ABCC4NR3C2CYP51A1PDE8AC5MMECYP4B1PRKCIPRKCECAMK2DMAPK8GRIA1
Genes (32): ABCC4 ADRB2 C5 CA2 CAMK2D CD55 CDKL2 CLDN18 CYP4B1 CYP51A1 DAPK1 DAPK2 FGFR2 FMO5 GRIA1 HMGCR ITGB6 LAMA3 LRRK2 MAPK8 MET MGST1 MME NR3C2 PDE4D PDE8A PRKCE PRKCI SCN1A SLC1A1 SLC22A3 SLCO4C1

Column: 41598_2020_78818_MOESM1_ESM.xlsx-Table_S1-Supplementary_Table_S1_ACE2_gene_expression_module
Caption: two Kyoto Encyclopedia of Genes and Genomes (KEGG) pathways (‘Lysosome’, ‘Metabolic pathways’) (Supplementary Table **S3**)  Supplementary Tables
Genes (574): AAK1 AASDHPPT ABCB7 ABCC5 ABHD13 ACAD8 ACBD5 ACE2 ACER3 ACOT13 ACOX1 ACSS3 ADAM10 ADAM12 ADAT2 ADK ADPGK AGA AGPS ALG14 ALG2 ALG8 ANGEL1 ANGEL2 AP1G1 AP3M1 API5 AQR AREL1 ARFGEF1 ARHGAP26 ARL8B ARMC8 ARRDC4 ARSB ARSG ASAH1 ASCC1 ATAD1 ATAD2 ATAD2B ATF7 ATG5 ATP6V0A2 ATP6V1C1 ATP6V1H ATP7A ATP8B4 ATXN3 AVL9 BAG4 BCAT1 BCL2L15 BHLHE41 BLOC1S2 BLTP3B BMP2K BORA BPNT2 BPTF BUB3 C14orf119 C3orf38 C6orf120 C8orf76 CAPRIN1 CAPZA2 CARD16 CASP3 CCDC88A CCDC93 CCL7 CCSAP CCT5 CD163L1 CD164 CD47 CD59 CD80 CDS2 CEMIP CENPN CENPP CENPU CEPT1 CERS6 CHFR CKLF CLCC1 CLEC12A CLEC12B CLEC4A CLEC5A CLIP4 CLN5 CMAS CNIH4 CNOT1 COG2 COP1 COPB2 COQ2 COX15 COX4I1 COX6C COX7A2 CPSF2 CREB1 CREBL2 CRLS1 CRNKL1 CSNK2A2 CSTF1 CTBS CTSC CTSL CTSS CYBB CYSLTR1 DARS2 DBF4 DCAF10 DCAF12 DCP2 DCTD DCTN5 DDHD1 DDI2 DENND1B DENND4C DENR DHRS4L2 DHX9 DISC1 DLD DLEU7 DMAC2L DNA2 DNAJC15 DNAJC5B DOCK11 DOCK8 DOLPP1 DPP4 DPP8 DRAM2 DSC2 DUSP10 ECT2 EDEM1 EEA1 EED ELMOD2 ELP3 EMC7 EML4 ENPP4 ENTPD1 EPG5 EQTN ERAP1 ERCC6L ERCC8 ERMN ERP44 EXO5 EXOC2 EXOC5 EXOSC3 FAM151B FAR2 FASTKD1 FBXO33 FBXO9 FDX1 FDXACB1 FGFR1OP2 FLVCR1 FMNL2 FNDC3B FRMD5 FUT4 FUT8 FYRD1 GALNT12 GART GAS2L3 GCNT1 GDAP1 GDAP2 GGA2 GHITM GINS4 GIT2 GLE1 GLIPR1 GMFB GNB4 GOLGA5 GOPC GPATCH11 GPD2 GPR107 GPR137B GPR65 GPRIN3 GRAMD1B GRK3 GRSF1 GSDME GTSF1 HACD2 HCCS HDAC8 HDIP1 HEATR1 HEATR5A HENMT1 HEXB HLA-DQB2 HNMT HS2ST1 HSD17B11 HSPA4 HSPBAP1 HTATIP2 HUS1 IDE IFNAR1 IFNGR2 IL13RA2 IL17RB IMPACT INSIG2 INTS13 INTS7 IQGAP2 IREB2 IRF8 ISOC1 ITGAE ITPR2 JPT1 KCNK13 KIAA1586 KICS2 KIF23 KIF26B KLHDC10 KLHL8 KMO KNSTRN KYAT3 KYNU LACC1 LAMP2 LAMTOR3 LCOR LGALS8 LHFPL2 LINS1 LIPA LNPEP LONP2 LPCAT2 LPGAT1 LRP8 LSM1 MACROH2A1 MACROH2A2 MAN2A1 MANBA MAP3K2 MAPK1 MAPK14 MAPK9 MAPKAP1 MASTL MCM4 MCM6 MDM2 ME1 ME3 MED14 MED21 MELTF METTL6 MFSD1 MFSD8 MGAT4A MIA2 MLLT3 MMAA MMP7 MMS22L MOSPD2 MPHOSPH9 MPZL1 MRE11 MRPL15 MRPL45 MRS2 MS4A7 MSH6 MYO19 MYO6 NADK NADK2 NANP NBN NCEH1 NCK1 NCOA4 NDE1 NDUFA8 NDUFS3 NDUFV2 NEK6 NEMP1 NIPA2 NIPSNAP3A NLN NOP10 NSD2 NSF NSMAF NTAQ1 NUP155 OPA1 OSBPL11 OSTM1 OTULIN OXCT1 PACC1 PANK3 PARP11 PARP15 PARP4 PBDC1 PCCA PCCB PCMT1 PCNX2 PDCD6IP PDCL PDE3B PDIA4 PDK3 PDSS2 PGPEP1 PHC3 PHKB PI4K2B PIAS2 PIGF PIGN PIGV PIK3AP1 PIK3C3 PIK3CB PIK3CG PLAA PLD1 POLB POLR2G POMP POT1 PPA2 PPFIA1 PPHLN1 PPIH PPIL1 PPP2R3C PPP3R1 PREPL PRKAA1 PSMA5 PSMB4 PSMC2 PSMD14 PSTPIP2 PTPRO RAB18 RAB38 RAB3GAP1 RAB5IF RAD18 RAP1GDS1 RBM18 RC3H2 RCAN3 RCOR1 RCOR3 REEP5 RFT1 RIOK3 RIT1 RMDN1 RNF111 RNF13 RNF14 RNF149 RNMT RPAP3 RPP30 RRM2B RSRC1 RTCA RTN4IP1 RUNX1 SAR1B SATB2 SCARB2 SCFD2 SCO1 SCPEP1 SENP2 SEPSECS SERTAD2 SETDB1 SFMBT1 SGK3 SGPL1 SHTN1 SIRAL1 SLC11A2 SLC13A4 SLC17A5 SLC22A15 SLC25A13 SLC25A16 SLC25A17 SLC25A20 SLC25A40 SLC25A46 SLC2A13 SLC2A9 SLC35B4 SLC35E3 SLC35F3 SLC35G1 SLC36A1 SLC36A4 SLC38A6 SLC46A3 SLC5A8 SLC60A2 SLC8A1 SLF2 SLTM SMAD2 SMC4 SMCO4 SMU1 SMYD3 SNX10 SNX13 SNX14 SNX2 SNX3 SNX4 SNX6 SOAT1 SPINK1 SRPK2 ST3GAL6 STAM STAM2 STK39 STRN STXBP5 SUCNR1 SYNRG TAB3 TADA2A TAF12 TCAIM TCEAL8 TCP11L1 TDO2 TDP2 TFB1M TFEC TGDS THG1L THUMPD3 TIGAR TIMMDC1 TIPIN TLK2 TLR1 TLR7 TLR8 TM6SF1 TMED7 TMEFF1 TMEM106B TMEM117 TMEM126A TMEM144 TMEM167A TMEM248 TMEM33 TMEM38B TMEM39A TMEM87B TMEM9B TNKS TOMM70 TOR1A TOR1AIP2 TP53BP1 TPK1 TPMT TPRG1 TRAPPC10 TRAPPC13 TRIM14 TRIM38 TRIO TRMT5 TRPS1 TSFM TSN TTC39B TTF2 TTI2 TXNDC12 UBE2F UBE2K UBFD1 UBQLN1 UBXN2B UBXN8 UCHL5 UGGT1 UMPS USP14 USP25 USP28 USP3 USP6NL VCF1 VMA12 VPS26A VPS36 VPS37A VPS41 VPS54 WAPL WDFY2 WDFY3 WDR26 WDR33 WDR36 WDR37 WDR41 WDR7 XPO5 YAF2 ZBTB11 ZBTB25 ZCCHC2 ZDHHC6 ZFYVE16 ZNF197 ZNF226 ZNF280D ZNF318 ZNF484 ZNF518B ZNF557 ZNF81 ZSCAN20

Column: 41598_2020_78818_MOESM1_ESM.xlsx-Table_S1-Unnamed_17
Caption: two Kyoto Encyclopedia of Genes and Genomes (KEGG) pathways (‘Lysosome’, ‘Metabolic pathways’) (Supplementary Table **S3**)  Supplementary Tables
Genes (20): ASAH1 ATAD2B ATXN3 CENPP DDHD1 DUSP10 EML4 FNDC3B GALNT12 HSPA4 ME3 NANP RSRC1 SATB2 SCFD2 SERTAD2 SRPK2 TMEM38B USP3 WDR41

Column: 41598_2020_78818_MOESM1_ESM.xlsx-Table_S2-Table_S2_TMPRSS2_gene_expression_module
Caption: two Kyoto Encyclopedia of Genes and Genomes (KEGG) pathways (‘Lysosome’, ‘Metabolic pathways’) (Supplementary Table **S3**)  Supplementary Tables
Genes (861): AADAC ABCC4 ABCD3 ABHD13 ABHD17C ACADL ACADSB ACAT1 ACSS3 ACTR3 ADAM29 ADAMTSL3 ADCY8 ADCY9 ADGRB3 ADGRD1 ADGRF5 ADGRG6 ADGRL2 ADGRV1 ADNP ADRA1A ADRB2 AFDN AFF3 AGER AGFG1 AGO4 AGTPBP1 AGTR1 AHCYL2 AHNAK AIG1 AIMP1 AJUBA AK3 AKTIP ALCAM ALS2 AMMECR1 AMOTL1 AMOTL2 ANK3 ANKRD13C ANKRD27 ANKRD29 ANKRD50 ANO3 ANO5 ANOS1 ANXA3 ANXA4 ANXA8L1 AP3M1 APBB2 APC APLN APPBP2 AQP4 ARAP2 ARHGAP20 ARHGAP24 ARHGAP28 ARHGAP29 ARHGAP5 ARHGAP6 ARHGEF10 ARHGEF12 ARHGEF2 ARID2 ARL13B ARMC8 ARV1 AS3MT ASB9 ASPA ASZ1 ATF6 ATP11A ATP13A4 ATP2C1 ATP6V0A2 ATP8A1 ATP8A2 ATXN1L ATXN3 B3GALNT1 B3GALT2 BAALC BAG1 BAZ2A BCAP29 BCL2L2 BCLAF3 BCOR BDH2 BDNF BEND7 BEX1 BEX2 BEX3 BEX5 BFAR BKGD BMP5 BMPER BMPR2 BNIP3L BTG3 C14orf132 C1QL3 C1QTNF7 C1orf116 C1orf198 C5 C8B CA2 CA4 CABLES1 CACNB4 CACNG4 CADM1 CALCOCO2 CALCRL CALHM5 CALML4 CAMK2D CAMSAP2 CAMTA1 CASP12 CASZ1 CAV1 CAV2 CAV3 CAVIN2 CBLL1 CCBE1 CCDC102B CCDC141 CCDC50 CCDC68 CCDC85A CD2AP CD36 CD47 CD55 CD93 CDC42BPA CDC50B CDH13 CDH5 CDH6 CDK6 CDKL1 CDKL2 CDKN2B CDO1 CECR2 CELF2 CEP57 CFL2 CGNL1 CHN1 CHPT1 CHSY3 CITED2 CLASP2 CLCN4 CLDN12 CLDN18 CLIC2 CLIC5 CNIH4 CNKSR2 CNTN6 COBLL1 COL4A3 COL4A4 CPB2 CRLS1 CTBP2 CTDSPL CTNNAL1 CTNNBIP1 CTNND1 CTNND2 CTSO CUL3 CXADR CYB5B CYFIP1 CYP3A7 CYP4B1 CYP51A1 CYYR1 DACH1 DAPK1 DAPK2 DCBLD2 DCDC2 DCTN4 DDAH1 DERA DESI2 DIDO1 DKK2 DLC1 DLD DNAJC18 DNM3 DOCK4 DPH3 DPYSL2 DST EBPL ECPAS EDNRA EDNRB EFNB2 EFR3B EHHADH EIF1AX EIF4E3 EIF4EBP2 ELAVL1 ELF2 EMCN EML1 EMP2 ENTREP1 ENY2 EOGT EPB41L5 EPCAM ERG ERP44 ESM1 ESYT3 ETV1 ETV5 EVA1A EXD2 EXOC6 EXOC6B EXT2 F2R FAM162B FAM167A FAM168B FAM177A1 FAM184A FAM204A FAM20B FAM76A FARP1 FAT3 FBXO21 FBXO25 FBXO3 FEM1C FERMT2 FEZ1 FGD4 FGF12 FGF9 FGFR2 FHDC1 FILIP1 FKBP1B FLRT3 FMO2 FMO5 FN1 FNBP1L FNIP2 FOXF1 FOXF2 FRAS1 FREM2 FRMD3 FRS2 FRY FRYL FZD1 FZD5 FZD8 GAB1 GALNT11 GALNT13 GARRE1 GAS2 GATA2 GBA3 GCNT2 GCOM1 GID8 GIMAP6 GJA1 GJC1 GLO1 GLS GLTP GNAI1 GNAQ GNG11 GNPDA2 GNPTAB GOLGA1 GPC4 GPD1L GPHN GPM6A GPM6B GPR137C GPR158 GPRASP2 GRB14 GRIA1 GRIK4 GRK5 GRPEL2 GSE1 GUCY1A1 GUCY1B1 GYPE H2AZ2 HACD1 HEATR1 HECW2 HEG1 HHIP HIGD1A HIVEP3 HLF HMGCLL1 HMGCR HMGCS1 HMGN2 HNRNPR HNRNPU HOMER1 HOPX HPGD HS3ST5 HSD17B6 HSDL2 IDI1 IFT57 IGF1R IGSF10 IGSF3 INSC INSIG1 INSIG2 INTS6 INTS7 IRS1 IRX2 ITGA1 ITGB6 ITIH2 ITLN2 ITSN2 IYD JAM2 JCAD JPH1 KAT6B KCNA4 KCNJ8 KCNN2 KCNT2 KCTD15 KDM1A KDR KHDRBS2 KHDRBS3 KIAA0408 KIAA1217 KIAA1328 KITLG KL KLF11 KPNA1 L1TD1 L3MBTL4 LAMA3 LAMP3 LAMTOR3 LATS2 LBH LDB2 LEPROT LHFPL3 LIFR LIMCH1 LMBR1 LMO2 LMO7 LNP1 LNX2 LPL LRATD2 LRCH2 LRP4 LRP6 LRRC28 LRRC36 LRRFIP1 LRRK2 LRRN3 LRRTM4 LURAP1L MAB21L4 MACC1 MACF1 MAGEH1 MAGI1 MAGI3 MAGOHB MAL2 MAMDC2 MAML3 MAP2 MAP7 MAPK1 MAPK4 MAPK8 MAPRE2 MARVELD2 MATN3 MBD5 MBIP MBOAT2 MCMBP MCOLN3 MECOM MEF2A MEGF11 MEGF9 MEIS1 MEIS2 MET METTL21C MFAP3L MGST1 MICOS10 MID1IP1 MME MMP28 MOAP1 MOB4 MORC4 MPP7 MPPE1 MS4A15 MSMO1 MTARC2 MTMR12 MTMR7 MTRR MTURN MXI1 MYCT1 MYLIP MYO10 MYO1B MYO5B MYO5C MYO6 MYO9A MYRF NALCN NCAM2 NDFIP2 NDNF NDUFB5 NEBL NECAB1 NECTIN3 NEDD4L NEDD9 NETO2 NFYB NMRK1 NPNT NPR3 NR2C1 NR3C1 NR3C2 NRG3 NRP1 NTN4 NTRK2 NUAK1 NUDT9 NUMB NUS1 OLA1 OLFML2A OPHN1 OSGIN2 OTUD1 OTUD7B OTULINL P2RY1 PABIR3 PAG1 PALS1 PAM PANK1 PAPSS2 PARD3 PARD3B PARD6B PATJ PAX6 PCDH15 PCDH17 PCF11 PCYOX1 PDE1C PDE4D PDE6A PDE8A PDS5A PDS5B PDZD2 PEAR1 PECR PELO PER3 PEX13 PFKFB2 PGBD1 PGRMC2 PHACTR2 PHKB PHLDB2 PID1 PIK3R4 PIN4 PIP5K1B PKIA PLA2G12A PLAGL1 PLCE1 PLEKHH2 PLK2 PLLP PLS1 PODXL POGK POLR3G PON2 PPARGC1A PPP1R9A PPP2CB PPP2R5A PPP4R3B PPP4R4 PRDM16 PRDM5 PRICKLE1 PRICKLE2 PRKCE PRKCH PRKCI PRKD1 PRKG2 PROSER1 PRPF38A PRPF40A PRRG4 PSMF1 PTCH1 PTPDC1 PTPN12 PTPN13 PTPN14 PTPN21 PTPRB PTPRE PTPRG PTPRM PTPRQ PTPRR PTTG1IP QDPR QKI RAB11FIP1 RAB11FIP2 RAB14 RAB3IP RAD1 RALA RALGAPB RAMAC RANBP3L RAP1A RAPGEF4 RAPGEF5 RAPH1 RASSF8 RAVER2 RBM17 RBM44 RBP2 RBSN RDX REPS2 RETREG1 REV1 RFC1 RHOBTB1 RHOJ RHOT1 RIC8B RIN2 RIOK2 RMDN2 RMP64 RNF128 RNF144A RNF144B RNF182 ROBO2 ROR1 RS1 RSPO2 RTKN2 RXFP1 RXRG SAMD12 SAMD5 SC5D SCAND3 SCAPER SCARB2 SCARF1 SCD5 SCEL SCML1 SCN1A SDC2 SEC62 SEMA3E SEMA5A SEMA6A SEMA6D SERTM1 SESTD1 SGCE SGCG SGIP1 SGMS1 SH3D19 SH3GL2 SH3GL3 SH3RF1 SH3YL1 SHANK2 SHE SHISA2 SHISA3 SHROOM4 SIPA1L2 SKP1 SLAIN1 SLC16A12 SLC19A3 SLC1A1 SLC22A3 SLC27A6 SLC2A12 SLC35A1 SLC39A8 SLC44A1 SLC4A4 SLC60A1 SLCO1A2 SLCO4C1 SLIT2 SMAD2 SMAD4 SMAD7 SMAD9 SMC4 SMCO3 SMDT1 SMURF2 SNCA SNIP1 SNRK SNX1 SNX25 SNX30 SOCS6 SOSTDC1 SPAG9 SPIN4 SPOCK2 SPRING1 SPRY2 SPRYD7 SPTBN1 SPTSSA SPX SRSF11 SRSF3 SSTR1 ST6GALNAC5 ST8SIA6 STARD13 STARD3NL STARD4 STARD9 STON1 STON2 STX11 STX12 STX3 STXBP6 SULT1C4 SULT2B1 SUPT7L SYDE2 SYF2 SYNJ2BP SYT1 TAOK3 TAPT1 TBCE TBX3 TBX4 TBX5 TCF21 TDRP TECPR2 TEF TEX10 TFPI TGFB2 TGFBR2 TGFBR3 TIMP3 TINCR TJP1 TLCD4 TLR3 TMBIM6 TMC7 TMCC1 TMEM108 TMEM116 TMEM139 TMEM18 TMEM237 TMEM243 TMEM245 TMEM26 TMEM35A TMEM41B TMEM43 TMEM64 TMEM87A TMEM9B TMOD3 TMPRSS2 TNNC1 TNNI3K TOR1AIP2 TOX TP53I11 TPD52 TPR TPRG1 TRAPPC10 TRHDE TRIM58 TRIM71 TRPC3 TRPC6 TSN TSPAN12 TSPAN13 TSPAN7 TTC28 TTC33 TTLL7 TYRP1 UACA UBE2B UBL3 ULBP2 UNC13B USP12 USP13 USP47 USP9X UTRN UXS1 VAMP3 VAPA VEGFC VEZF1 VKORC1L1 VLDLR VPS13A VWA2 WAPL WASF3 WASL WBP4 WDR33 WIPF2 WNT2 WNT3A WNT5A WNT7A WWC2 WWC3 WWTR1 XK XPO4 YAF2 YIPF6 YTHDC1 ZBTB43 ZBTB8A ZC3H12B ZC3H12C ZDHHC15 ZFP28 ZMYM2 ZMYND11 ZNF117 ZNF235 ZNF365 ZNF366 ZNF385B ZNF420 ZNF592 ZNF595 ZNF596 ZNF597 ZNF614 ZNF660 ZNF670 ZNF677 ZNF678 ZNF682 ZNF697 ZNF704 ZNF75A ZNF77 ZNF792 ZNRF3 ZRANB1 ZSCAN31 ZSWIM5

Column: 41598_2020_78818_MOESM1_ESM.xlsx-Table_S2-Unnamed_17
Caption: two Kyoto Encyclopedia of Genes and Genomes (KEGG) pathways (‘Lysosome’, ‘Metabolic pathways’) (Supplementary Table **S3**)  Supplementary Tables
Genes (60): ADGRB3 ADRB2 AFF3 AGER AHNAK ARHGAP20 ATXN3 CABLES1 CADM1 CDH5 CDH6 CHSY3 CXADR DCBLD2 DLC1 DST EBPL EMP2 FGFR2 FN1 FRAS1 FRS2 FRY GJA1 HHIP IGF1R ITGA1 JCAD KDR MAP2 MBIP MET NPNT NR3C1 NTN4 OTUD7B PARD3 PHACTR2 PHLDB2 PID1 PPARGC1A PTCH1 SDC2 SEMA6D SH3GL2 SH3GL3 SLC2A12 SLC39A8 SMURF2 TBX3 TBX5 TCF21 TGFB2 TGFBR3 VAPA VEGFC WNT5A WNT7A WWC3 ZNF592

Column: 41598_2020_78818_MOESM1_ESM.xlsx-Table_S7-Unnamed_1
Caption: two Kyoto Encyclopedia of Genes and Genomes (KEGG) pathways (‘Lysosome’, ‘Metabolic pathways’) (Supplementary Table **S3**)  Supplementary Tables
Genes (34): ABCC4 ADK ADRB2 BCAT1 CA2 CD55 CDKL2 CLDN18 CYP4B1 CYP51A1 DAPK1 DPP4 FGFR2 FMO5 GART GRIA1 HDAC8 HMGCR IDE LAMA3 LRRK2 MDM2 ME1 MET MGST1 MME NR3C2 PDE4D PDE8A SCN1A SLC1A1 SLC22A3 SLCO4C1 SOAT1
